Paper: PMC2597330
Gene lists read by software from the paper's tables and supplementary files (Rummagene). Names were converted to human gene symbols, whatever the organism studied; row order is not kept.

Column: v1.xml-TABLE_III-Gene
Genes (34): MT1F MGST3 NPR3 MT1M ZNF652 RAB27A MRPS11 SLC38A4 ABAT MT1H ACADL SHROOM2 MT2A SMS CXADR FECH MT1X PLGRKT GPR37 TNFAIP8 MAF MT1G TTC12 AP2S1 PTPRM MAGEH1 LACTB2 MAN2B2 TENM1 PTGER4 INPP4B TBC1D4 EIF5B MRPL39
